Gene lists read by software from the paper's tables and supplementary files (Rummagene). Names were converted to human gene symbols, whatever the organism studied; row order is not kept.

Genes (37): ACTA2, CD93, CDK2AP1, CHSY1, CLEC11A, COL1A2, COL3A1, COL6A2, COL6A3, CTBP2, DNAJC10, FLNA, FSTL1, FXYD5, GSTP1, HK1, IQGAP1, LTBP1, LUM, MRC2, PDE4A, PMP22, POSTN, PRMT2, RAB31, S100A6, SELENOW, SERPINH1, ST6GALNAC2, TAGLN, TAX1BP3, TEAD4, TGFB1, TIMP1, TIMP2, TPM2, VIM
Column: v1.xml-TABLE_1-Positive_correlation

Genes (31): A1CF, ACOX2, APOH, BPHL, CGREF1, DHCR24, DPM3, ECI2, F13B, F5, FAM8A1, FASN, GPAM, HNF4A, HSDL2, IL12B, IL6R, IQGAP2, MDN1, MLXIPL, PCYT2, PECR, PKLR, POR, SC5D, SIGMAR1, SSBP1, TCEA3, TF, TM7SF2, ZNF385B
Column: v1.xml-TABLE_1-Unnamed_4

Genes (27): ABCC2, BASP1, CCN1, COL1A2, COL4A1, COL6A3, CXCR4, ETS1, F2R, FKBP10, GMNN, GSTP1, HK1, JAG1, KRT19, LAPTM5, LGALS1, PDGFRA, PLAU, S100A14, S100A6, SPARC, TGFB1, THY1, TIMP2, TPM4, VIM
Column: v1.xml-TABLE_2-Unnamed_0

Genes (31): ACTA2, ACTG1, ACTN1, AKT3, ARPC1B, ARPC2, ARPC3, BCAR1, CFL1, CFL2, COL4A1, COL4A2, DSTN, FZD1, KRAS, LAMB1, LIMK1, LIMK2, MAPK13, MMP7, PIK3CD, PIK3R1, PLAU, PLAUR, PLG, RAC1, RHEB, TGFB1, TP53, VCL, ZFYVE9
Column: v1.xml-TABLE_3-Unnamed_0

Genes (7): HNF4A, IQGAP1, IQGAP2, POSTN, SULF2, TGFB1, VIM
Column: v1.xml-TABLE_4-Unnamed_0

Paper: PMC3253341
